Paper: PMC11225007
Source: Rummagene, which extracts columns of genes from supplementary tables. Genes are given as human symbols even where the study used another organism, and not in the table's order.

Column: mmc1.docx-0-Gene_name
Genes (48): APCS, APOH, APOL1, C1QB, C1QC, C1R, C1S, C3, C4A, C4B, C4BPA, C5, C6, C8A, C8B, C8G, C9, CD14, CFB, CFHR1, CFI, CNDP1, CP, CPN2, F11, IGK, ITGA2B, ITIH1, ITIH3, ITIH4, LBP, LCAT, LCP1, LRG1, MASP1, PON1, PPBP, PROC, PROS1, SAA4, SERPINA10, SERPINA3, SERPINA6, SERPINC1, SERPINF1, SERPINF2, SERPING1, THBS1

Column: mmc2.docx-0-Gene_name
Genes (8): APOC4, C2, CFI, CFP, FETUB, ORM1, ORM2, TFRC
